Gene lists read by software from the paper's tables and supplementary files (Rummagene). Names were converted to human gene symbols, whatever the organism studied; row order is not kept.

Genes (6): GP2 GP6 CD36 S100A10 GP9 GP5
Column: Table_1.DOCX-4-GP1
Caption: Click here for additional data file

Paper: PMC8636321
